Source: Rummagene, which extracts columns of genes from supplementary tables. Genes are given as human symbols even where the study used another organism, and not in the table's order.

Genes (13): IL1B, NOS2, OCLN, IL18, ALPI, CXCL8, VIL1, CLDN3, MUC2, LGR5, TJP1, IL6, TNF
Column: FEBS-292-6134.nxml-Table_2-Gene

Paper: PMC12631161
